Paper: PMC12860976
Gene lists read by software from the paper's tables and supplementary files (Rummagene). Names were converted to human gene symbols, whatever the organism studied; row order is not kept.

Column: main.nxml-Table_1-Protein_Name
Genes (7): FXYD1 FXYD2 FXYD3 FXYD4 FXYD5 FXYD6 FXYD7
